Gene lists read by software from the paper's tables and supplementary files (Rummagene). Names were converted to human gene symbols, whatever the organism studied; row order is not kept.

Genes (22): ACTN4, APOL1, ARHGDIA, CD151, CD2AP, COQ2, COQ6, COQ8B, INF2, ITGB4, LAMB2, LMX1B, MYO1E, NPHS1, NPHS2, PDSS2, PLCE1, PTPRO, SCARB2, SMARCAL1, TRPC6, WT1
Column: v1.xml-Table_3-Gene

Paper: PMC6589822
